Paper: PMC12721125 (part 147 of 164)
Source: Rummagene, which extracts columns of genes from supplementary tables. Genes are given as human symbols even where the study used another organism, and not in the table's order.

Column: peerj-13-20467-s006.xlsx-c5_go_v2023_2_Hs_symbols-Unnamed_1067
Genes (111): RPLP2, SLC4A2, PCDHGB3, SARNP, RTN4, TMIGD1, TLX3, SAC3D1, POU4F2, NKX2-1, SCN9A, SOSTDC1, NOL7, TNFSF8, TSC2, SPRR2E, VEGFA, SPATA18, TLR3, NTRK1, YBX3, TMEM109, PHC1, PLA2G3, ROS1, SIX1, MKI67, SIX4, SLC6A17, RACGAP1, NDP, STXBP5, SRC, SNW1, ZNF311, ZNF611, SKA1, MRPS2, MITF, USP17L2, MZB1, TEX14, TGFBI, SET, PIK3C2B, NOX5, NOG, NUMBL, SLC16A14, YTHDF3, SEMA7A, TEKT3, ZPBP, RITA1, OR52K2, PPID, SASH1, MIF, RNF2, TAOK3, WDTC1, RHOBTB3, NIPBL, REPS2, NOS1, RAB7B, RCAN1, NR4A3, RAB17, PODXL2, ZNF282, PIK3AP1, SEMA5A, PTPN22, PLA2G1B, TSPAN32, ZBTB16, SLC28A2, SUPT4H1, SHOC2, NR1H3, VPS4B, NOP53, THAP11, POLR3F, TSPYL5, TFRC, TRPM4, SEC22B, PFKM, OR7A17, TSKU, PTPRM, VCAM1, PLEKHA1, OTOP1, SMOX, PSMB5, SP3, SPRED1, NCR1, PLCE1, PKHD1, RHOA, RAB6A, UBE2C, ZNF449, NEMF, NMT1, NLRC5, RNASE10

Column: peerj-13-20467-s006.xlsx-c5_go_v2023_2_Hs_symbols-Unnamed_1068
Genes (108): NOS1, MINPP1, PLA2G3, TSHB, PIK3C3, TRPV1, TEPSIN, NPR1, RHOB, PPARA, NOS1AP, SEMA7A, TMIGD3, SOX10, RUFY3, RAB18, OTUB1, PPIH, RABGEF1, PCDHGB4, TNIP1, SPATA19, WFS1, SKA2, SLC6A18, PKN2, SARM1, SIMC1, RPS10, PSMB6, SEC22B, PHC2, POFUT2, NR5A1, NDC80, NLRP12, SPRR2F, MKNK2, NADK, ZPBP2, THAP5, TMEM119, TSPAN2, SEPTIN7, SRCIN1, NKX2-2, NEDD1, TTC36, ZNF316, TNF, NOS2, SCRG1, MRPS21, ZBTB46, ZNF3, TGFBR1, RELA, PLCH2, ZNF541, RER1, NKX3-1, SLC4A3, SMPD1, RHOC, USP19, SIX5, UCHL5, RADIL, NTRK2, SPACA1, VEGFC, NOL11, RAB6B, WARS1, SEC61B, YTHDF1, PIK3CG, SF3B1, PTPRB, NR1H4, SLC16A2, TARBP2, RNF20, NES, PFKP, TSPAN6, PLA2G5, MKKS, SPRY1, NNAT, SLC28A3, RNF114, RPS3, VCL, PLIN1, PTPRS, SUPT5H, TGFB1, SLC12A2, STXBP5L, SARS1, NUP133, ZNF613, TFPT, ZAR1, OR52L1, TLR4, POLR3G

Column: peerj-13-20467-s006.xlsx-c5_go_v2023_2_Hs_symbols-Unnamed_1069
Genes (107): PHC3, PPARG, NOS1, NOS1AP, SKA3, SDCCAG8, PFN2, TNIP2, SATB1, PIK3CA, PLEK, TMSB10, RAB8A, PLIN5, SPRR2G, SIPA1, RAB19, RPS11, NOS3, RNF151, RPS6KA1, TLR7, NOTCH1, SPRY2, RYK, WDR54, TMEM129, ULK1, PLAAT4, SFN, ZNF615, POU4F1, NEUROD1, TTN, ZBTB7B, SRF, RANGAP1, NOD2, SLC4A4, ZNF318, TGFBR1, TARDBP, MRPS22, NEDD9, PSMB7, NTSR1, USP2, RNF40, NAGK, PCDHGB5, THAP7, VPS52, SUN1, NLK, OR7A5, TSPAN8, NRDC, VNN1, YTHDF2, SRA1, POLQ, PTPRC, ZNF628, TFRC, TGFBR2, SLC16A3, PPP2CA, ZNF317, SLC29A1, NYAP1, MKNK1, MIOX, PLCE1, RHOG, NKX3-1, SIX6, SLC6A19, PTPRZ1, TRPV4, TEX101, OTUB2, SASS6, RIC3, SEPTIN9, MLH1, SUPT6H, REST, SPATA46, NPR2, PLA2G10, SECISBP2, PIK3IP1, SLC12A6, WNK1, NDE1, NR4A3, SMPD2, RACK1, NLRP3, ZAR1L, TSPO, TOP1, SERP1, SEMA4D, TSLP, SPARC, SOX11

Column: peerj-13-20467-s006.xlsx-c5_go_v2023_2_Hs_symbols-Unnamed_1070
Genes (106): MRPS23, PHF10, ZNF319, ZC3H12A, RNF17, TNIP3, MLLT11, PLD2, SERPINB3, NKX6-1, SRGAP2, S100A11, ZNF830, NYAP2, NRBP1, SREK1, SOX15, SATB2, PGF, RFFL, PSMB8, NDEL1, SKP2, POMGNT1, TTR, OTUD3, POU4F2, OR52M1, PPP2R1A, NEK1, PIK3CB, SMPD3, RASSF1, SEMA7A, SEL1L, SLC4A5, RIMBP2, RPS6KA2, UNC13B, RAD51, SPEM1, TGFA, PURB, PTPRJ, TF, RORA, SRF, SLC12A7, SPDYA, ZNF616, PIK3R1, TMSB15A, NLRP6, SEMA3A, MKNK2, WSB1, NR5A2, TTBK1, SKI, USP22, NOTCH1, RAB1A, NLRP1, SLC6A2, RPS12, WRN, TTC36, NOS1, SFRP1, THBS1, PLAG1, NUDT3, PLA2G3, SUN2, TLR9, TUBA1A, SAXO1, PPARGC1A, TP53, TSC1, PLN, SPRR3, THRA, SLC29A2, TGFBR3, TBK1, SIPA1L1, VPS54, NOTCH2, NOX4, NOAZFP, NAGLU, TMEM132A, NRP1, RIC1, SUV39H1, NEUROG1, PCDHGB6, OR7C1, ZC3H10, SLC16A4, RGP1, YTHDF3, VPS33B, PLP1, RAC1

Column: peerj-13-20467-s006.xlsx-c5_go_v2023_2_Hs_symbols-Unnamed_1071
Genes (108): SEMG1, ZNF32, WWTR1, NOX1, TP53BP1, SBNO2, S100A12, SKIDA1, RORB, SPG7, PLCB1, SPRR4, USP28, RAB14, MRPS24, OR52N1, TGM2, ZC3H12A, VTN, TMSB15B, PIK3CG, THRB, ZAR1, NOS1AP, ZNF621, TULP1, SOX17, SLC16A1, NEK10, SERPINE1, SMPD4, SLC16A5, THRAP3, PGK1, TSC2, RAC3, RAB1B, RNF126, TGFB3, OTUD4, PLEC, SLC4A7, NR3C1, OBSL1, RIMS1, TTC8, SEMA4F, NRBP2, TLX1, POSTN, SIPA1L2, SUZ12, TBX1, USP50, SUN3, NLK, RASSF2, SAXO2, PHF12, ZNF331, RNF2, SERPINB7, NEUROG3, PIK3R2, ZCCHC3, PSMB9, NRDC, SSBP1, MLST8, SEL1L2, RAD51AP1, OR7C2, RFX4, NLRP3, TTLL12, RPS6KA3, RIC3, PPP2R5B, SRI, SRFBP1, SLC6A20, NUP155, PLPP1, NRXN1, SLC13A2, RPS13, TFRC, TMEM147, TYMP, MLH1, PCDHGB7, NOTCH3, SPEM3, NEDD4, NAMPT, SLC29A4, PPIA, WSB2, TOLLIP, PLAA, VSIG4, NOTCH2, PPARG, NMB, PTPRO, SFRP2, ZP1, RHOB

Column: peerj-13-20467-s006.xlsx-c5_go_v2023_2_Hs_symbols-Unnamed_1072
Genes (109): RIMS2, ZNF346, ZBTB20, OTUD5, SLC6A3, SKIL, NR4A1, WDPCP, SEMG2, SERPINE2, SLC4A8, RHOBTB1, PPP6C, TMSB15C, TWIST1, NT5E, PLEKHB1, SOX6, SRP14, RAD52, NOS2, PLCE1, NOX4, PPHLN1, MLH3, PLPP2, PGK2, RACGAP1, TGFBR1, TIMELESS, NEK11, NEXN, SRPK2, SELENOS, USP44, RPS14, MMP2, SBDS, ZC3H12D, OGDH, TCIM, PLPPR4, RORC, UBE2L3, SGF29, TSHR, SPHK2, NOTCH4, TICAM1, SUN5, SLC16A6, TP63, SPHK1, SIPA1L3, SLC2A1, RFX8, ZNF623, SCAF4, PSMC1, RASSF3, NASP, USP8, SEMA6A, SLC25A31, XBP1, ZP2, TLX2, SPRY1, RINT1, PCDHGC3, PTPRQ, SERPINF1, NEIL1, TMEM14A, NME8, NSD2, ST18, PHF20, S100A14, OR7D2, NPC1, RAB35, TUBB2B, PPID, THBS1, RAB21, OR52N2, PPARGC1B, RPS6KA4, NRK, SMPDL3A, ZNF320, TOMM70, TGFA, NMI, RNF212, MRPS25, SWI5, WWP1, VSIR, ZDHHC12, NOD1, PLEK, TTL, PILRA, SLC13A5, RNF139, NXN, PIK3R2

Column: peerj-13-20467-s006.xlsx-c5_go_v2023_2_Hs_symbols-Unnamed_1073
Genes (108): SLC16A7, NSF, OR7D4, MRPS26, USP47, PSMC2, SMPDL3B, SLC25A5, RAP1A, NTN1, SENP1, SCAF8, PLPP3, ZNF322, SH2D3A, TICAM2, WWP2, ZNF385A, SRP19, RGS1, OMP, PTPRT, SPINK2, PLEKHB2, PILRB, SYF2, TXN, UBE2N, TP53, NOD2, NMNAT1, RPS6KA5, OTUD7B, PHB1, TGOLN2, PPIL2, NCF1, NEIL3, NPAS2, S100A4, PLEK2, NPC2, SPIN1, SYK, TIGAR, ZBTB7A, ZDHHC5, SRPX2, SERPINF1, NRDC, SLC2A13, NTSR1, RAB20, MMP9, RASSF5, SERBP1, TSPO, PPP2CA, XCL1, SLC4A9, RAD9A, TP73, NF2, OLFM1, SPRY2, NOD1, RPA1, SERPINF2, SCLT1, RNF212B, SLC6A4, ZP3, PLD1, NEK2, RIMS3, UVRAG, ZNF624, PIK3R4, NPC1, PREB, RNF31, SLC1A1, SKOR1, MLKL, TMSB4X, TUBA1A, RNF103, RPS15, TMEM151A, SOX8, PPIF, TXK, RHOBTB2, PMCH, RAB7B, TCL1A, THBS2, PHF20L1, SEPTIN11, NOS3, TMF1, WDR19, ZC3H14, TLE1, SIRPA, PCDHGC4, VTCN1, OR52N4

Column: peerj-13-20467-s006.xlsx-c5_go_v2023_2_Hs_symbols-Unnamed_1074
Genes (109): MNAT1, VASP, PREX1, RNF38, RACGAP1, SOX9, RIMS4, NPLOC4, SLC1A2, SH2D3C, NTRK1, NMU, RHOBTB3, TMSB4Y, SKOR2, NRP1, NOD2, TPRX1, TXN2, SLC6A5, TH, SLC39A5, TCL1B, SLC5A1, MMAA, SPINK5, NOTCH1, RADX, PPP2R3C, XDH, SERPINI1, PPP1R15A, ZP4, WWTR1, RPS15A, SMUG1, TYRO3, ZC3H12A, PITPNM1, NPFFR2, TMEM170A, OTULIN, SPIRE1, NUBP1, SERPINB12, STAB1, NT5C2, SRP54, UCN, PHB2, PSMC3, ZFP36L1, TUBB2B, SLC16A8, VWF, OLFM3, RPS6KA6, ROMO1, NFAT5, SERPINF2, ZNF324, SEPTIN14, PLEK, PPP1CA, RPA2, TINF2, SYMPK, S100A7, TMPRSS6, RAB21, PLPP7, SCAI, PLEKHG2, SRC, WDR48, USP51, PCDHGC5, NODAL, SLC2A2, MRPS27, RAP1GAP, RNF121, SYN2, NEK3, ZC3H18, NCK1, STAC, NPAS3, SENP2, OPHN1, THBS4, PLPP4, SCTR, ZNF385B, TRAF2, TLE2, OR52N5, PIKFYVE, TUBA1A, OR7E24, RGS10, NEK2, ZNF626, RBFOX1, SKI, PTX3, PHF21A, PNOC, TIGIT

Column: peerj-13-20467-s006.xlsx-c5_go_v2023_2_Hs_symbols-Unnamed_1075
Genes (109): OXR1, PHIP, PUM3, OLIG1, RACK1, OR52P1, PLEKHH2, TNF, CRIPTO, PSMC4, PITPNM2, S100A8, POMC, TRIM24, SLC2A4RG, SLA2, ZNF628, WDR5, PLPP5, RPS16, SPNS1, NOL3, TYROBP, TRAF3, NELFE, SEPTIN2, RPA3, SLF1, RAB22A, SLC1A3, NUCKS1, SYNE1, STAB2, THSD1, SLC5A10, PHKA1, OR7G1, SRF, PPP3CA, RIT2, TNC, SCYL1, SLC2A4, MMAB, NPM1, UVRAG, SMURF1, SH3BP5, PPP1R10, RBM20, SCGB1A1, RAP2A, NQO1, ZNF324B, PRF1, MRPS28, ZNF385C, TUBB3, RAET1E, RHOJ, NEK4, NNAT, NTPCR, PCK1, SEPTIN4, ZMIZ1, XIAP, SP100, SPINT1, OPRK1, ZC3H12D, STAC2, RGS11, SYNCRIP, ZPBP, PPP2R3C, PIM2, TIRAP, PLXNA1, ZC3H7A, NOX1, THRA, TJP1, RNF125, RPAIN, NSUN2, TXNIP, SLC6A6, SRP68, TLE3, PLEK2, TWIST2, SERTAD1, XPA, VCP, MNDA, RPS6KB1, SETD3, NTRK2, UCN2, WAS, NOG, SERPINE2, NUCLEOLIN, SLC16A9, NFATC2, NPAS4, RNF8, TMEM174

Column: peerj-13-20467-s006.xlsx-c5_go_v2023_2_Hs_symbols-Unnamed_1076
Genes (108): STAC3, OR7G2, ROBO2, PINK1, XPNPEP1, TMEM178A, RPS6KB2, SRSF6, PRKACA, MOCS1, NPAT, NEK6, THRB, TLE1, SRP72, RPA4, TMED9, TNF, NR1D1, PPP2R5C, ZC3H14, PLXNA2, PLK1, ZC3H7B, RAPGEF1, SFN, SERP1, S100A9, SEPTIN4, PLEKHA1, ZNF629, WDR74, PSMC5, SLC22A12, SCMH1, RPGR, ZNF385D, PPP1R13B, NSUN3, NEUROD1, NTSR1, YEATS2, TRPS1, TEK, TXNRD2, ZNF335, NPEPPS, RPS17, PYCARD, SDCCAG8, SLC27A1, P2RX7, PLPP6, RAG1, TULP1, SYNE1, RGS12, SPINT2, NPNT, PPP3CB, MRPS30, SLC17A1, TXN, NONO, WBP2NL, OPRM1, ZNF329, VDAC1, PHKA2, NUS1, MNT, NTRK1, OLIG2, ZPBP2, RBM4, IFT54, RAET1G, SMURF2, RAB23, NFIA, RNF13, SETX, RHOQ, SLC30A9, UCN3, SPARC, PHKG1, SLC2A5, TLE4, SYNE2, SLC5A11, RNF10, SQOR, PITPNM3, STARD13, SLF2, PDCD1LG2, TICAM1, NOD1, NCOA1, TNFRSF1A, VASH1, PPARG, SETMAR, OR52R1, SH3BP5L, SLC6A7, UBASH3B

Column: peerj-13-20467-s006.xlsx-c5_go_v2023_2_Hs_symbols-Unnamed_1077
Genes (108): SMAD1, TSN, OR7G3, RPAP2, TNFSF11, PPP1R9B, NCOA2, RBPMS, SERPINB3, SFRP1, NPPA, SLC2A7, SYNE3, SF3A2, PHKG2, PPP6C, ZNF331, TLE5, TNFAIP6, STAT1, TELO2, PSMC6, OR51E2, TYR, PIP4K2A, RNF133, USP6NL, RAG1, SPPL2C, RGS13, YEATS4, MOAP1, VPS4A, ZNF407, WDFY4, ZNF630, PPT1, S1PR1, NSUN4, SH3GL2, RAPGEF2, RAB24, NTRK2, PLXNA3, RAG2, NPM1, NOS1, SRP9, ZCCHC13, TRAF3IP2, SLC17A2, SELENOS, RPH3A, SRC, SYNE2, PHKB, UBE2K, SPART, MRPS31, SEPTIN6, PLEKHG4, NOD2, SLC5A12, PADI2, VMA12, PKD2, XPNPEP3, TMEFF2, NOP53, SLFN11, ZNF580, SLC23A2, MOCS3, TXNIP, PRKACB, PDE3B, ZC3H18, OR52W1, NEK7, NEUROD2, WDTC1, SCML1, STAT3, PLPPR1, SNCA, NFKB1, TUNAR, NR1H2, VEGFA, RPTOR, NUMA1, OLIG3, TICAM2, RHOU, TLR1, PPP2R1A, SLC6A8, ROPN1, SLC38A9, RPS18, RNF112, PYDC1, SSBP3, THSD7A, SF3B3, NXNL1, PLK2, ZSCAN2

Column: peerj-13-20467-s006.xlsx-c5_go_v2023_2_Hs_symbols-Unnamed_1078
Genes (108): RAB25, TSNAX, TYK2, QARS1, SLC25A23, RAPH1, SLC17A3, RAP2A, NCOA3, SFRP1, TLR2, SH3RF2, SLC6A9, RSKR, SCML2, RNF139, SYNE4, RGS14, ROPN1B, OMG, PSMD1, PLK3, ZSCAN21, WHRN, RAMP2, NEUROD4, TENM1, WNK4, VIL1, SAA1, YOD1, UBQLN1, SMAD2, NT5M, SNF8, NUMB, SEPTIN1, SLC2A9, THY1, RPH3AL, MOK, ST14, MORF4L1, PQBP1, TMEM203, PLXNA4, RHOV, RC3H1, SPI1, PPP3CA, SLX4, PLA2G1B, PDE5A, PIP4K2B, NPPB, YARS2, STIM1, ORAI1, NPNT, NTRK3, NOS2, PRAME, PAFAH1B1, ZNF593, ZC3HAV1, NHERF1, SEPTIN8, OR8A1, SRRM1, ZNF639, UBE2A, ZNF333, SREBF1, PRKACG, VPS4B, ZNFX1, STAT3, NR1H3, TLR1, TLE6, PLPPR2, TWF1, RNF19A, TRAF4, SLC5A2, PPP2R1B, NEK9, TNFRSF14, MRPS33, NXNL2, ZCCHC17, NPPC, NOS3, SYNE3, RPRD1A, NODAL, PLEKHG4B, SF3B1, SPRED1, PI4K2A, RPS19, SFRP2, SGSH, SLCO1B3, UTS2, PHKG1, TNFSF8, TMEM102

Column: peerj-13-20467-s006.xlsx-c5_go_v2023_2_Hs_symbols-Unnamed_1079
Genes (107): NEUROD6, ZNF622, ZNRF1, OR8B12, TERF2IP, TRAF6, PHKG2, PIP4K2C, YWHAE, SLC17A4, PRCD, MRPS34, SEPTIN10, SAP130, ZW10, SPRY1, SCML4, PDGFB, RC3H2, TWF2, UCN, PAK1IP1, NUAK1, NOG, PLA2G2C, ROPN1L, STIM2, ZCCHC4, NUMBL, SMAD3, SLC5A3, PLXNB1, SFRP4, PLK4, RAB26, TLE7, MORC2, UTS2B, RAB11FIP2, PRAM1, TMEM106B, OR56A1, TSPYL2, SYNJ1, STARD13, TYMS, OAS1, STAR, RIC1, PSMD10, NR0B2, SGSM3, NID1, WNT1, TMEM208, SRRM2, OSBP, ZNF334, NOS3, UBE2B, RPS2, SLC30A1, SERPINF1, RGS16, NTHL1, MORF4L2, SLCO1B3-SLCO1B7, RSPO1, TIE1, TNIP1, STIL, PPY, TNFRSF18, RAPGEF2, VPS72, TLR2, PRKCD, ZBED1, TLR3, SPINK5, SLC25A24, NCOA4, ROCK1, NOTCH1, RNF145, RPRD1B, NES, ZCCHC17, SNRNP70, SLC7A1, OMP, PPT1, SFRP2, SMARCA2, PLPPR3, SIAH2, VLDLR, RASGRP1, SYNE4, RARA, PI4K2B, NPR1, ZNF644, RPL11, WLS, PLEKHM1, NR1H4

Column: peerj-13-20467-s006.xlsx-c5_go_v2023_2_Hs_symbols-Unnamed_1080
Genes (106): OAS1, PI4KA, TIGAR, PIAS4, YWHAH, PRDM2, STAT1, SNX12, SIRPA, PLXNB2, SPRY2, NID2, WAC, PIPOX, ZNF646, SLC25A33, PLS1, RAB27B, PRAME, SLC17A5, TNFSF14, NR4A1, RASAL1, SPINK7, OR8B2, VAV3, OSM, NPSR1, SMAD4, RGS17, SGTA, NOS1AP, ROGDI, ZNF638, ZDHHC2, SAP30, TLR4, TSTD1, TYR, STIM1, NR1D1, NUAK2, SRRT, NEUROG1, NUBPL, RCC2, WNK1, RAB3GAP1, PLPPR4, PRDM1, SLC30A5, SH3GL3, OR56A3, SYNRG, MOS, PLAT, RPL23, MRPS35, RPS20, RILP, NOTCH1, ZFP36, TMEM214, TMEM135, MPO, TMBIM6, SETX, ROR2, RAPGEF3, SLC5A4, SEPTIN11, VPS13D, ZNRF4, PSMD11, ONECUT2, ZBTB16, STIMATE, TESK1, OBP2A, PRKCE, TNIP2, UFD1, NPRL2, SCRT1, TLR3, PLEKHO1, TRAFD1, PREX1, PDGFRA, RASSF2, UBA6, WNT10B, TADA3, RTRAF, SGSM3, SHANK2, ZNF337, STARD13, RNF170, PAK5, SMARCA4, NOX1, NCOA5, RPRD2, UBE4B, SLC7A10

Column: peerj-13-20467-s006.xlsx-c5_go_v2023_2_Hs_symbols-Unnamed_1081
Genes (106): PJVK, SLC7A11, SAP30L, NUDT1, RIMS1, ROR1, RCSD1, UBQLN1, TAF1, SRSF1, SHC1, SMAD5, MOV10, OTOF, RUNX3, OPALIN, SLC17A6, TF, RAB28, TWIST1, PLPPR5, SLC26A3, PRAMEF1, SLC31A1, SGTA, RPS21, PLXNB3, ZBED1, PRDX2, STAT5B, TIMELESS, WNT3A, SCRT2, ZDHHC7, SPN, NR1D2, ROS1, STING1, SEZ6, NF2, RARA, STK11, SYVN1, RB1, SLC5A5, TMEM238L, NIPBL, TLR5, TMPRSS6, SH3BGRL, NCOR2, SPTBN1, PALM, OR8B3, NPRL3, UFL1, MPV17L, PREX2, TLR4, PLAUR, TNFSF18, UBB, RAB3GAP2, TMEM14A, SLIT2, NOS3, NOTCH2, NRP1, WAPL, SIRT1, PRELP, VCP, PSMD12, STARD7, RNF175, ZNF675, SNX3, NPAS2, ZNF33A, PRKCZ, TNKS, PLK4, PDIA2, MRPS5, RPS15, SEPTIN12, OCA2, OAS2, ZC3H12A, PIDD1, VPS28, SMARCA5, NUBP1, PLS3, ZNF648, OR56A4, SHANK1, RASGRF1, UBAC2, WNT1, RRP1B, ZFP36L1, NPVF, NEUROG2, ZP3, RGS18

Column: peerj-13-20467-s006.xlsx-c5_go_v2023_2_Hs_symbols-Unnamed_1082
Genes (106): PALM3, VPS35, SIRT2, SGCE, ROR2, NPSR1, OPCML, TNF, PRELID1, NEUROG3, NPAS4, PRAMEF10, TAF10, NUDT13, PRKD1, WNT4, RAB29, RRP8, TNN, SHC4, ZBED4, OCIAD1, STAU2, PLK5, SPP1, RIMS2, MRE11, MRPS6, REC8, TLR6, PLXNC1, SNX33, NCSTN, RGS19, ZER1, SMARCAD1, RSRC1, PRKACA, NFIA, OAS3, RB1, NUBP2, NPY5R, SHANK3, PLSCR1, UCHL1, OTUD5, RARB, SLC5A6, PREPL, VEGFA, PLXNA3, PLCG1, SLC7A13, NISCH, WDR12, WNT11, SLC34A1, RB1CC1, TMEM258, SSB, TWIST2, UCN, STK11, ZP4, SRF, MOV10L1, NPC1L1, PI4KB, TFAP4, NRROS, OR56A5, SEPTIN14, ZFP36L2, UNC93B1, SCX, RPA1, TOP2A, PKP1, STK3, ZC3HAV1, NOTCH1, ZNF33B, SH3D19, SLC17A7, RYK, TMEM33, RNF180, PDIA3, SASH1, RPS23, OR8B4, STAT6, TIPARP, TAP1, RABGAP1, ZNF649, PIGA, PSMD13, SH2D3A, NR1H2, ZNF75D, UBE2G2, SMAD9, SLN, SLC26A6

Column: peerj-13-20467-s006.xlsx-c5_go_v2023_2_Hs_symbols-Unnamed_1083
Genes (105): OCIAD2, STAU1, SLC7A14, WDR5, S100A12, PRKAA2, MRPS7, SLC34A2, PIBF1, UCN3, RPL10L, STC1, SIRT7, RNF183, OTULIN, SMARCA2, NOTCH2, NR0B2, ZMPSTE24, RPS24, SRPK2, TOX2, TMEM39A, TAF11, RARG, TAP2, USF1, TNR, ZNF655, TFRC, OR56B1, NT5C2, UBP1, WNT5A, PRKACB, RACK1, ZNF8, RGS2, TMEM259, SLC17A8, ZBED6, SPRED1, PDLIM1, STK4, NR1H3, MRGBP, OPHN1, SEPTIN2, SHH, NUDT2, TJP1, RTL10, STING1, RBM14, NFAT5, PLCL2, SHB, SH2D3C, PRAMEF11, RAB2A, PLXNB1, PLP1, ZFAND2A, WNT16, PLXND1, NFIB, RSF1, OBSL1, PIGC, PRKDC, SLC5A7, NPEPPS, REEP1, NPY5R, VPS4B, PSMD14, PAQR3, SH3GLB1, MKRN2, RIMS3, NUBPL, UBE2J1, SDCBP, NDEL1, VEGFB, SBDS, UCN, PLSCR3, TNFRSF4, TLR7, RPH3A, PKP3, ZNF34, OR8B8, NKAP, PRG2, RBPJ, MPPED2, ZC3HC1, SLPI, SMARCB1, SLC27A1, STK3, SNX5, NPC1

Column: peerj-13-20467-s006.xlsx-c5_go_v2023_2_Hs_symbols-Unnamed_1084
Genes (103): ZFP36, RNF185, ZNF658, VEGFC, NUDT6, NKAPL, SLC27A4, TMEM260, TLR8, RAD50, RASGRP1, PLA2G10, PRAMEF12, RDH13, SKP1, SLC17A9, OR56B2, WDR62, RUNX1, ZC4H2, SCAI, S1PR2, PARK7, STMP1, RBM47, SH3RF1, PNP, OPRM1, PLPPR4, SNX9, TNXB, UBTF, NOTCH2NLA, MRAS, SLC7A2, STK36, OXTR, ZNF341, TNFSF11, UBE2J2, TLR3, TMEM67, PIGH, NFRKB, SEPTIN3, RPS25, SPRED2, NR1D1, WNT7A, USP14, TAF11L10, MRPS9, PLG, UCP1, NT5C3A, UGCG, PLTP, SLC34A3, ZBTB1, TGFA, RIMS4, SH3BGRL, RTN2, NDUFA13, OCLN, STAU2, WNT2, RAB2B, MRPL41, REEP2, SHH, PSMD2, SMARCA4, POC1B, RPH3AL, NFATC1, SLC5A8, PDLIM5, OCSTAMP, SH3KBP1, PRKCE, PRKN, MLKL, PRKAR1A, OR8D1, TOX3, SDR16C5, NR1H4, PICK1, SRPX2, TAPBP, ZNF830, SHOC2, RGS20, VSTM5, SLX4, STIL, NPHS1, RPL29, STRA6, SMARCC1, NPFFR1, ZNF385A

Column: peerj-13-20467-s006.xlsx-c5_go_v2023_2_Hs_symbols-Unnamed_1085
Genes (103): VTN, NFATC2, MRPS30, OR10A4, NR1H4, UCP2, PM20D1, RPL39L, PLPPR5, SHANK1, NUB1, SOCS4, RTP1, TP53INP1, TP53, NKX2-5, PIGK, MSH2, SMAP1, STK3, TAPBPL, SUFU, ZNF343, REEP3, SH3RF2, SSBP3, PID1, RIN1, XBP1, NOTCH2NLB, SHLD1, RELN, NVL, POFUT2, SH3D19, UBE4A, SUGP1, SECISBP2, NPLOC4, SCARB1, USP15, OGT, NR1I2, ZNF84, ZFP36L1, WNT2B, VEGFD, NPFFR2, OR56B4, SKP2, SLC7A3, NHERF1, TGFB1, RNF186, SEPTIN4, TREM1, PLA2G15, TMOD1, TAF11L11, SPRED3, RUNX2, TLR9, OR8D2, SLC29A1, RGS21, TMEM33, RAB31, NUDT8, PARL, SMARCC2, SLC18A1, SLC36A1, UBTFL1, NDUFAF2, PDPK1, SHOX2, ZNF540, PSMD3, PLPP3, UGDH, STK39, RASSF10, POF1B, ZFP91, TNFSF4, SLC5A9, PRKCA, SAMSN1, ZBTB16, MMP12, STOML2, PRKCI, RPS26, RAF1, SMARCB1, NR1H2, RPL12, P2RX1, PRAMEF14, RECQL5, MRRF, WDR76, PRKRA

Column: peerj-13-20467-s006.xlsx-c5_go_v2023_2_Hs_symbols-Unnamed_1086
Genes (107): SHLD2, PRKD1, TGFB2, NIN, PRLR, ZNF90, TBC1D5, NUDT9, WEE1, NDUFS4, SMARCC1, XCL1, NPM1, PLSCR1, NOTCH2NLC, SMAP2, RASSF2, ORC3, PSMD4, MMP25, SLC38A1, RGS22, USP17L2, RAB32, RPL13, RPS27, PLS1, ZFP36L2, RPS6, UBE4B, POU3F2, MLST8, SH3RF1, SLC18A2, PDPN, PRKCB, WNT3, SLC11A1, SEPTIN5, NWD1, PMVK, SEMA4D, PLA2G4A, RTP2, VGF, TMED10, TAF11L12, OLFM1, ZMIZ1, SLC2A2, TMEM35A, CIMAP3, TMED2, TNP1, MISP, TM9SF2, PARP1, NPNT, RUNX3, SLC6A1, TP53BP1, REG3A, NR1I3, OR8D4, REEP4, SLC7A4, NUCKS1, NKX6-1, ST14, TMOD2, SPRY1, OMA1, SULF1, ZNF66, SASH1, NFATC3, PIGM, RALB, WARS1, SCG2, OR5A1, ZBTB38, ZNF345, NR1H3, P2RX2, RIN2, STX1A, RERE, SUZ12, MSH2, SHANK2, STK4, ZNF598, RNF19B, UGT8, SHTN1, MSH3, SMARCD1, MSI1, TREM2, NR3C2, POLDIP2, SH3RF3, UCP3, SOCS5, PRAMEF15, TPBG

Column: peerj-13-20467-s006.xlsx-c5_go_v2023_2_Hs_symbols-Unnamed_1087
Genes (108): ZNF91, RNF26, SLC6A11, SPRY2, MLXIPL, NEDD4, SLC1A1, PNLIP, SCN1B, TCIRG1, REG3G, PRMT1, MSH6, SMARCD2, SEPTIN6, REST, ZNF706, SMCR8, SINHCAF, SHLD3, PLXNA1, WASF1, SLC7A5, RTP3, XRCC6, NMD3, TMBIM1, TMOD3, RPS27A, SH3RF2, SHARPIN, PRKD3, USP18, WNT3A, PRAMEF17, STMN1, MSI2, STAB1, OSTN, VIP, TREML1, SBK1, UHRF1, TAF11L13, ZNF660, UIMC1, RUVBL1, NPPC, NR2C2, MSH4, TMEM38A, RAB33B, NR1H4, WEE2, SOCS6, NIPBL, PIGP, OAS1, PIH1D1, SLC18A3, NOX1, MMP26, PRKCD, UBQLN1, PSMD6, SLC38A3, RALBP1, SULT1E1, RGS3, PLA2G4B, OPRK1, REM1, POU4F1, ZMIZ2, MITF, UHMK1, ZKSCAN3, TMEM100, ZBTB4, TPM1, TOB1, SHANK3, POTEE, NRG1, SENP3, SVEP1, RPS6KA2, P2RX3, NFATC4, TP63, PDZD2, OR5A2, NPPA, SYF2, NUGGC, TMED2, PARP14, OR8G1, ZNF347, SMARCC2, PRKD2, RIN3, OLIG2, RB1, RPL13A, TGFBR2, SLC2A4, PLSCR4

Column: peerj-13-20467-s006.xlsx-c5_go_v2023_2_Hs_symbols-Unnamed_1088
Genes (106): PLXNA2, RALGAPA1, RTP4, ZNF451, NR4A3, TMOD4, PRLH, PEAK1, SET, SUMO1, NRP1, SPTBN4, SCRIB, RUVBL2, ZMPSTE24, TMC6, ZNF92, NUP153, RPS27L, PRKCE, UBQLN2, PLA2G4C, PRAMEF19, SLC51B, TAF11L14, MIXL1, RAB34, NOX4, PARP3, MSH5, ZSWIM8, RPS6KB1, RPL14, STOX1, THBS1, TMEM106A, WIZ, SYK, MMP3, OPRPN, SMARCD1, POTEF, RELA, TP73, NEFL, TF, SEMA4D, PIK3C2A, USP27X, NR2E1, TPPP2, TMEM38B, SH3RF3, PRMT5, WASF2, P2RX4, RINL, SYNCRIP, SEPTIN7, SHOC2, YES1, ZNF662, OAT, MSX1, NFE2, MLYCD, NME1, OTP, PIGQ, TMEM107, SORL1, OMA1, NPRL2, VPS9D1, SHH, PSMD7, ZBTB7B, SLC38A4, SIRPG, NKX3-1, SMO, MT-ATP6, ZNF35, WNT4, ULK1, RBM15, PLXNB1, UMOD, RGS14, PNLIPRP1, SLC18B1, STAB2, TREML4, SLC2A5, UNCX, SHARPIN, OAS2, RGS4, PRKG1, RET, SLC6A12, TOB2, SMARCD3, POU4F2, RNF41, NPR2

Column: peerj-13-20467-s006.xlsx-c5_go_v2023_2_Hs_symbols-Unnamed_1089
Genes (106): RRM1, SLC8A1, STRADA, P2RX5, NOC2L, RHOQ, MKKS, PIK3C2B, OGDH, SPX, MMAA, SIAH1, PRKCH, SLC19A1, UBR1, ZNF350, NTF3, OAS1, TMEM119, NPNT, SUN1, TREX1, PRMT7, TRADD, ZNF598, SHOX2, VSIR, RPL19, ZNF93, OAS3, PRKN, MMP8, SETD5, RALGAPA2, SYNE1, SMR3A, PNLIPRP2, OR8G3, TRAF6, RINT1, RELL1, PARPBP, PLXNC1, RTP5, POTEI, SLC39A10, PEAR1, SMARCE1, NLE1, SLC2A8, ULK2, STARD13, MSH6, SCRT1, STRA6, ZDHHC2, RXRA, PIGS, UPF1, SHISA6, MSX2, RBM19, WASF3, SIRT1, TMEM39A, RAB35, SLC6A13, PRLHR, RGS5, SEMA7A, WNT5A, UNC119, OR10J5, THBS4, OPRK1, WNK1, PPARA, TMEM215, TP53, PRAMEF2, NRDE2, TFR2, ZNF664, RPS28, NPTN, SOX17, RETREG3, NR2E3, TMED10, USP29, PSMD8, ZNF418, SEPTIN8, OR5AC2, TMSB10, NFE2L1, OTX2, RNF43, YY1, NPRL3, PLXNA3, SMARCD2, NEK7, MT-ATP8, PLA2G4D, TAF11L2

Column: peerj-13-20467-s006.xlsx-c5_go_v2023_2_Hs_symbols-Unnamed_1090
Genes (106): SIRT6, OR8G5, PAWR, NOC3L, TMF1, PIK3C2G, NET1, SETDB1, RIBC2, SIRT2, ULK4, NTRK1, USF1, PLA2G4E, RAB36, THPO, OR5AK2, SLC8A2, ZNF354A, SHISA7, UBR2, ZNF738, ORMDL1, SOX9, SLC19A2, SLC7A6, NRG1, SIAH2, SUN2, NFE2L2, OAS2, SLC39A14, PNLIPRP3, MT-ND1, ZDHHC3, SRF, VSTM1, RUFY3, RELL2, RSPH1, PRAMEF20, TMEM39B, SYNJ2BP, SLC30A10, NR2F1, PRKCQ, PECAM1, PIGT, WASHC1, RBP4, TMED2, SMARCD3, TAF11L3, P2RX4, TMEM38B, NLRP2B, MMAB, NPPC, RXRB, PSMD9, ZSWIM8, USP38, STRC, WNT10B, POTEJ, OPRM1, OGDHL, ZAP70, TAF9, MMP12, UPF2, RGMA, RNF5, SHTN1, WNT5B, TREM2, SMR3B, NQO1, STAT1, PMCH, PLXNA4, SLC6A14, SCRT2, PRMT5, ZNF665, RPL22, P2RX6, TP63, PRMT8, RALGAPB, MST1R, MT3, SERPINB3, RGS6, RIT2, PPARD, ZNFX1, MMP9, RPS29, TFRC, STRADB, TRERF1, SMC1A, SEPTIN9, OBSCN, TMSB15A

Column: peerj-13-20467-s006.xlsx-c5_go_v2023_2_Hs_symbols-Unnamed_1091
Genes (105): PLA2G4F, ZHX1, RPS3, PROK2, SIN3A, SIRT6, TMED3, SMC1B, RBPJ, RPL23, MTCH1, SUFU, OGG1, PIK3C3, TMIGD2, RGS2, ZNRF1, RSPH6A, THY1, UBXN1, PBK, RGS7, TARBP2, ORM1, MMACHC, NR1H2, TRIB1, PRAMEF22, OLA1, P2RY1, USP1, UNC13A, RFTN1, ORMDL2, SETDB2, NR2F2, PNPLA1, SIX1, P2RX7, WASHC2C, TAF11L4, RMDN1, RNASEK, ZYG11B, SDC4, SERINC5, SNCA, SYNPO2L, NEURL1, NTRK2, ZPR1, PLXNB1, ZBTB1, NFE2L3, MMRN2, TMEM59L, SLC38A2, WDR4, SHISA8, PRND, SLC8A3, TRIAP1, MMP14, RALGDS, SMARCE1, UPF3A, SLC6A15, NOD1, NPR1, ZNF354B, STX4, SRGN, SIAH3, PIGU, TGFBR1, TPR, RAB37, SLC7A7, USP50, SPAM1, NR0B1, OR8H1, PPARG, MT-ND2, SUN3, NRP1, RNFT1, WNT4, OAS3, SAE1, SLC19A3, SERTAD1, STAT3, NLRP5, TMSB15B, SLC39A3, PSME1, TMEM41B, ZNF667, MTG1, PRNP, WNT6, PELI1, RXRG, PRKCZ

Column: peerj-13-20467-s006.xlsx-c5_go_v2023_2_Hs_symbols-Unnamed_1092
Genes (106): SRI, SLC38A9, PERP, TMED7, SHISA9, USF1, PRKD1, NR1H3, RP9, MMP2, MT-ND3, SMC2, RFWD3, RHO, SINHCAF, VAMP2, WDR48, NFIA, PPARGC1B, MTG2, SMYD1, SYPL2, UNC5A, TIE1, PIGV, RUVBL1, RNF126, ZNF668, UBXN10, OPLAH, NPS, OR8H2, MMADHC, P2RY1, PIK3CA, TMIGD1, RMDN2, SALL1, P2RY12, MTCH2, RC3H1, PSME2, ZRANB3, ZNRF2, RPS3A, TMEM43, ORMDL3, PROKR1, SLC1A1, PLXNB2, RGS7BP, TBL3, PROC, TGFBR2, ZNF354C, ZBTB16, NTRK3, RPL24, SF1, RAB38, TMSB15C, PNOC, SESN2, PLA2G5, SUMO4, SAMM50, SUN5, SIX2, SLC6A16, TNC, OASL, WASHC5, SDCBP, MNDA, WNT7A, TAF11L6, SKP1, NR1D1, PNPLA2, TRIM32, SERP1, OGT, NSF, TRAF6, NEUROD1, SLC7A8, ZHX2, NME6, OR5AL1, SULF1, SPATA18, WNT5A, RALGPS1, SLC39A4, NOD2, SNCB, NR3C1, ORM2, TSTD1, STIL, SIDT2, SLCO3A1, PRNP, PBLD, USP15, PRAMEF25

Column: peerj-13-20467-s006.xlsx-c5_go_v2023_2_Hs_symbols-Unnamed_1093
Genes (105): TMEM50B, MME, OR8H3, PGM5, PRKD2, NTS, MTDH, TAB1, RGS8, NSUN2, MTHFD1, OR5AN1, SFN, TDRD1, P3H1, RAB39A, OSBP, SELE, PCBP2, TMIGD2, PSME3, RXFP1, RHOA, WNT7B, PIGY, PRAMEF27, P2RY4, NOMO1, WNK1, WASL, ORC1, SPHK1, TMEM106B, USF2, PROKR2, TIGAR, UNC5B, NEUROD2, ZSWIM1, STIM1, SLC7A9, PLA2G6, RNF139, NR4A2, TRIP6, SYAP1, OSM, RALGPS2, TGFBR3, PRPF18, NFIB, RPS4X, OCIAD2, SLIT2, PPFIA1, SHTN1, PNPLA3, TNF, TTC5, UBXN4, NOLC1, ZBTB46, SULT1B1, ZNRF3, RPE65, SOCS1, NPSR1, SIRT1, SKP2, SAR1A, RMDN3, PPP1CC, PLXNB3, MORC1, SMC3, NR1D2, RGMA, SUOX, MMP28, OLFM4, SLC6A17, XIAP, TRERF1, ZHX3, SFI1, VAMP3, NR4A1, ZNF670, SLC1A2, PIK3CB, SKIL, SFMBT1, TMSB4X, SALL4, MT-ND4, SLC39A14, SRSF6, RC3H2, RPL26, USP19, SLC39A5, TAF11L7, POMC, SNAI1, PROS1

Column: peerj-13-20467-s006.xlsx-c5_go_v2023_2_Hs_symbols-Unnamed_1094
Genes (105): SAP130, PPP1R12A, TNFRSF14, SFR1, PACSIN1, PPL, RGS9, TAF11L8, ORC4, ZNF358, OTC, SYDE1, XPC, TRPV4, NFATC2, WNT1, ZSWIM2, RIMS1, PLXNC1, SIRT2, PCGF2, USP2, TIMM10, TEFM, NTF3, RPS4Y1, TIPRL, RHBDD3, SURF1, SFRP1, ODC1, RPL27, PACSIN2, SIGMAR1, PROZ, SNAI2, MTFP1, SLC1A3, NR1H2, USF3, RCOR1, PRKDC, TMSB4Y, TMEM53, PPBP, SOCS2, SLC8A1, SFMBT2, TMEM108, ZNRF4, MT-ND4L, UNC5C, UBXN6, NFIC, TAB2, NR4A2, PSME3IP1, OR8I2, ZBTB7A, ZMYM1, SPOP, SLAMF1, SLC39A6, MMUT, PRPF19, NOMO2, PLA2G7, SMC4, RNF135, PIK3CD, PSAP, WDR1, NOP53, ZNF671, VAMP7, SLC39A9, RXFP2, TNC, SSC5D, TWIST1, MORC3, SULT2B1, WNT8A, MTHFD1L, ROCK1, RANGAP1, SLC6A18, PHF10, NPTN, MMP7, OR5AP2, NRBF2, SLC11A1, TRIB3, NUAK1, SMAD7, PRAMEF33, RAB39B, OSR1, PIK3C2A, STK3, PNPLA4, OMA1, SELENOK, SAR1B

Column: peerj-13-20467-s006.xlsx-c5_go_v2023_2_Hs_symbols-Unnamed_1095
Genes (105): OPA1, SAFB2, TMEM67, OR5AR1, MOGAT1, TNF, SYDE2, VAMP8, SURF4, RAP1A, PSME4, TRIM11, RGS9BP, RP2, ZSWIM3, RAB3A, SMARCA5, OPRK1, STK4, OSR2, RECK, SFRP2, TAFA5, SLC5A5, RIMS2, TIRAP, UNC5D, NOMO3, USP3, SAP30, TAF11L9, NR4A3, SYNE4, SARNP, RNF4, SNAI3, TMEM150B, NUAK2, TIMM10B, RHBDF2, NTSR1, SIPA1L1, RPS4Y2, PNPLA5, ZNF362, PAFAH1B1, MT-ND5, ORC5, MTHFR, SFN, SLC1A4, PPP1R13L, NPY5R, TXK, ZNF675, SELP, PLAA, SMC5, NOX5, NFIL3, PPIA, PRRC1, OR8J1, PLXND1, XPO1, SLC25A27, OXSR1, MTNR1B, STAB1, SIRT6, TEP1, WDR45, PAF1, SLC39A8, PHLDB2, USP28, NRDE2, SPOPL, MMP9, ZRANB1, SLC22A2, PDCD1, PRPF3, SOCS3, NR1H3, PRAMEF4, ZBTB7B, RPN1, PIK3CG, PSAPL1, ZNF174, NFATC4, PIK3C2B, TNFRSF4, MOV10, PRLR, UBXN8, PPM1E, WNT8B, SLC6A19, RPL28, SGF29, WNT10A, TTBK2, SLC8A2

Column: peerj-13-20467-s006.xlsx-c5_go_v2023_2_Hs_symbols-Unnamed_1096
Genes (107): PPP2CA, SFPQ, SLC6A4, OXSR1, TNFSF10, TMEM68, TNFAIP2, TAF12, PSMF1, TACSTD2, SEMA3A, TIMM17A, SIX1, SLC1A5, RAB3B, NONO, NUMA1, WNT10B, OPTN, SYNE1, PTAFR, SYK, UTY, ROCK1, NR1H4, NR0B2, PLB1, SMC6, PDCD4, SPSB1, NUP62, PPM1F, NR5A1, RPN2, TNFRSF8, RPS5, SGO1, ZNF318, SLC25A37, PIK3IP1, MPEG1, TMEM163, SND1, SOCS4, RAP1GAP, REG3A, MTOR, PRPF31, RPH3A, ZNF366, PIK3C2G, WHAMM, PPP1R9B, TLR3, PIEZO1, OTP, PNPLA6, MTHFS, STARD13, PRAMEF5, SKIC2, RPL30, MMRN2, SALL1, RICTOR, ZNF676, ZSWIM8, WNT9A, SAP30L, PAK1, SMCR8, SLC8A3, VAV1, TRIM22, NREP, TAFAZZIN, ZC3H12A, XRCC3, STRA6, OXT, USP47, RHOA, SGK1, TTLL6, RIT2, NPAT, TRIL, ZSWIM4, SLC3A1, OR8J2, SLC25A33, UBE2E1, MT-ND6, PMP22, SLC6A2, OR5AS1, PSEN1, PAFAH1B1, UCP2, PRMT1, NFE2L2, NFIX, MOGAT2, OPA3, SCAP, UNK, SIRT2

Column: peerj-13-20467-s006.xlsx-c5_go_v2023_2_Hs_symbols-Unnamed_1097
Genes (104): TNFAIP3, MUC1, TERT, ZNF862, YEATS2, NUP93, TRIM10, VAX1, ZNF677, NFKB1, PSEN2, TRIM24, TMEM165, RAB3C, ZC3H8, OTOP1, SLC8B1, TAF10, WIPI1, SBF1, SLC2A10, SNW1, SOCS5, SMPD3, OXTR, UBE3A, USP53, SLC6A20, PDCD6, TIMM17B, PIK3R1, POC1A, SHCBP1, SUFU, P2RX1, RPS6, PPP2CA, ROCK2, RND1, SFRP1, MPO, PRMT6, PNPLA7, MTIF2, PIK3CA, ZNF367, TNFSF11, NR1H3, PRPF39, NUMB, PIK3C3, PAIP2, NSD2, TMEM86A, NPM1, TUBB2B, STAT1, SPSB2, UCP3, WNT11, SLC7A5, PPP1R12A, MOGAT3, RHOH, SATB1, PTGDR, NOP58, SIX4, MNS1, TNKS, SKOR1, SYNE2, RPS26, ZSWIM5, NR5A2, RIF1, SLC1A6, OR5AU1, VDR, PPP2R1A, TLR4, PRAMEF6, SEMA3B, PTCH1, OTX2, SCARB2, PAK2, SKIC3, PLBD1, REG3G, SYNGR3, NR2C1, RPH3AL, SLC3A2, OSGEPL1, SLC25A5, RAP1GAP2, UPF3B, WNT9B, OR8J3, SMG8, RPL32, TAL1, SGK2

Column: peerj-13-20467-s006.xlsx-c5_go_v2023_2_Hs_symbols-Unnamed_1098
Genes (103): SLC40A1, POC1B, RIGI, RPL34, WNT16, PTEN, ZSWIM6, P2RX2, RND2, UQCRQ, TFIP11, RPS6KA1, STATH, SYNE3, RAP1GDS1, MTOR, TAGLN, PIK3R2, PSENEN, PPP2R3C, ZEB1, YEATS4, PDE10A, PLBD2, PPY, OR5B12, SLC35F6, SCFD1, RELA, SGK3, PPP1R35, ZNF37A, PIK3CA, TNFRSF12A, TWIST1, SOCS6, SKIL, PRAMEF7, UBP1, MORC2, ZNF678, SOHLH1, TAF13, PANX1, MR1, RIOK3, PRNP, WNK1, MUL1, SLC1A7, MOSPD2, NSMCE1, NFKB2, SMPD1, PNPLA8, SPSB3, RAB3D, TMEM175, DDI2, PAK3, TBC1D32, OVOL2, UVSSA, SEMA3C, SLC9A1, SATB2, NR1H4, SLC12A2, VEGFA, UFD1, P2RX1, NPM2, ROR2, NR6A1, SULF1, TNKS2, PTGDR2, SFRP2, TMEM86B, TNFSF13, RPS27A, SLC2A13, OTC, TRIM11, SKIC8, SND1, SHCBP1L, WT1, SLC6A3, NUPR1, PRPF6, VAX2, TLR6, MTAP, NOPCHAP1, NUP153, PIK3CB, OTUD4, OR8K1, NR2E1, TRIM27, SCAPER, TIMM21

Column: peerj-13-20467-s006.xlsx-c5_go_v2023_2_Hs_symbols-Unnamed_1099
Genes (106): SMPD3, SOHLH2, PON1, SEMA3D, TIMM22, RIOK3, SLC39A10, RAP2B, XAB2, STC1, PODXL, SCRT2, TBX1, NOTCH1, MTFMT, SLC6A4, MPP1, NFRKB, P2RX3, NR2E3, WNT1, RIPK1, TLR7, NUP214, SH2D3A, SHMT2, PPP3CA, NPPC, RNF112, OR5B17, PTK2, UCN, PRPF8, SOCS7, YTHDC2, VDR, SUPT6H, PSKH1, SCGB1A1, NSMCE2, ZSWIM7, OTUD5, OBSCN, UFL1, SLC12A5, TAGLN2, MTPAP, USH1C, VEGFB, NFKBIA, OR8K3, ZEB2, TRIM13, SLC9B2, TGS1, SLC20A1, SFSWAP, PDE11A, PIK3CG, TNFSF12, PTGER1, SLC51B, OXT, TRIM28, TWIST2, RPS28, SKP1, VASN, SCFD2, PLCB1, SLC9A2, OXA1L, RAB3GAP1, TMEM179B, TAF1A, RELN, RPS6KA3, MX1, TMEM97, NRF1, PRKCA, SNX18, NR2C1, PAK4, MRC1, ZNF679, P2RX4, RSPO1, TOGARAM1, PRAMEF8, RP1, TAB1, SYNE4, PIK3CB, SLC41A1, ZNF382, PANX2, PRSS56, PIK3R3, SLC20A2, TNFSF4, SPSB4, MOXD1, WNT2, RPL35A, PPP1R9A
